Gene lists read by software from the paper's tables and supplementary files (Rummagene). Names were converted to human gene symbols, whatever the organism studied; row order is not kept.

Genes (6): RPS27A, PMM1, DCK, MET, EIF5B, EGFR
Column: nihms-1541682.nxml--Gene_name
Caption: 1 gene (gene symbol PMM1, cytogenetic location 22p13.2). The primer sequences are shown in **Table 1**  PCR primer information for EGFR, MET and reference genesEGFRMETEIF5BRPS27ADCKPMM1

Paper: PMC6875440
